Gene lists read by software from the paper's tables and supplementary files (Rummagene). Names were converted to human gene symbols, whatever the organism studied; row order is not kept.

Genes (7): AQP10, FABP2, INSR, KCNJ13, LPL, MMP3, PCK1
Column: fvets-10-1118957.nxml--Unnamed_0
Caption: Expression level of genes associated with intestinal barrier, transport and metabolism are shown in **Table 6**  Gene expression profiles in jejunum and colonJejunumVillinMMP3I-FABPb0,+ATAQP10KCNJ13INSRLPLPCK1Colon

Paper: PMC9950252
